Paper: PMC9288051 (part 5 of 6)
Source: Rummagene, which extracts columns of genes from supplementary tables. Genes are given as human symbols even where the study used another organism, and not in the table's order.

Column: 13046_2022_2428_MOESM5_ESM.xlsx-Super_enhancers_in_T-ALL4-OVERLAP_GENES
Caption: in the 7 T-ALL samples and 8 B-ALL samples are shown in Supplementary Tables **5**  Additional file 5: Supplementary Table 5. Super-enhancers identified in each of the 7 T-ALL samples
Genes (297): HDAC7 RHOH PTK2B UTRN SKI LIMK2 KDM6B GNAI2 FGR TK2 TRIM14 COTL1 STT3B MIDN ZBTB7A ST3GAL1 DAGLA WRNIP1 ENOSF1 DOCK8 TGFBR2 ZC3H4 RASA3 IL16 PRKCZ TRABD SEMA4D PLXNA4 ADGRE5 MACF1 CAMK1D AKNA DEF6 UBE2J1 RIN3 TOX2 CCDC88C PTPN6 SERINC5 PGS1 NSMCE1 CAMK4 NAGK ADGRG3 LRRC38 LCP2 CD84 DNTT DAB1 FNBP1 ARRB1 LRRC8A CBFA2T3 BCL2L1 BCR TESPA1 NR1D1 CD2 ESYT2 PGAM1 LAT2 ZNRF1 MAL RARA KCNK5 BORCS5 CD82 CNOT6 RFX1 CAPG INPP5A SDE2 FOXP1 STIM1 TSHR CRTC3 CD300A IQSEC1 INPP4B PIEZO1 ZFP36L2 CRYL1 LSM4 ATG16L2 EHD1 TOGARAM2 RASSF5 TOP1MT TSPAN7 DIAPH1 PPP2R5C RUNX1 PPP6R1 CD248 CAPZB NOL4L HIRA PTPRE MACROD2 SCAI ACTN1 PRKCQ PLCH1 RCBTB2 ARRDC2 FAM117A PTMA CSK ADA ARHGAP25 RAB11FIP1 CCDC57 FAM78A CXCR4 WIPF1 FGD3 TPM4 GLIPR2 DUS2 PREX1 IL4R GASK1A ST3GAL5 TPO PRKCH MNT CABCOCO1 MYO18A RXRA MYB VIPR2 CCND3 ARID5A CELF2 PTGER4 CHN2 ITGA4 APBB1IP PCSK5 ARHGAP9 ACSF3 MYO7B STK40 DNMT3A ETV6 CCDC69 IRF2BP2 ANXA11 DAD1 VPS13D IKZF1 ELF1 GAB2 PDIK1L ARPP21 PDE4A MACROH2A1 PEX5L ARID5B ADGRG1 GRAMD4 SARDH ZNF445 TMEM132D TMSB4X ZMIZ1 PIK3R5 CRELD2 SYNE3 LAPTM5 LRRC2 NUMA1 ICA1 FOXK2 CNGB1 SPTBN1 MAST4 AKAP13 ASAP1 PSMA6 NEK7 TNFAIP8 LRRFIP1 CD58 KLF6 USP36 SCUBE1 SMAP2 FOS VPS37B TENM1 FOXO3 CHSY1 ANP32A CD34 SLC2A1 PNLDC1 CMTM7 S100A11 ECE1 DNAJB12 CLEC16A RTL6 MAPK14 CD47 ARAP1 SLC17A9 GRK2 RCSD1 PLB1 DUSP1 RIPOR2 CPNE2 C1orf162 NCF4 BCL11B SULF2 ERG ARID1A GFI1B STAM GNAQ SSH2 HIVEP3 RGCC FMNL3 MYO9B TNFRSF21 STARD13 TCF7 STMN3 SEMA4A ERGIC1 FARS2 DEDD2 NUB1 SH3BP2 NEK10 ARHGAP26 ZFYVE28 EPS15L1 UBXN11 WASF2 CHST11 CD69 MIDEAS NFATC1 UBASH3B CYTH1 SOX4 FMNL1 FADS2 SLAMF1 LDLRAD4 IRF1 MBP ANKFN1 MAP1LC3B2 RNF44 ZNF217 XPO6 CCR7 SLC6A6 TTC39B DHX34 RASSF2 PHF12 LASP1 MED29 SLC45A4 ABCA4 ETS1 TXNRD2 AEN PTP4A2 MDM4 CMIP NDST3 TNK2 TAFA5 CYTIP CDK6 RNLS MSI2 STK10 NEIL3 GRAP2 RGS10 PRKAB1 CAMK2G PTTG1IP ICAM2 RPTOR ARL4C RAD51B TBC1D2B EVL

Column: 13046_2022_2428_MOESM5_ESM.xlsx-Super_enhancers_in_T-ALL4-CLOSEST_GENE
Caption: in the 7 T-ALL samples and 8 B-ALL samples are shown in Supplementary Tables **5**  Additional file 5: Supplementary Table 5. Super-enhancers identified in each of the 7 T-ALL samples
Genes (419): SH3BP2 ANKFN1 IER2 ERGIC1 CPNE2 SLA LPP KRT2 SMAP2 PPP2R5C AKNA ADA PTP4A2 TPM4 KLF2 ZFP36 JPH2 SLC17A9 CIMAP1B LIMK2 SLC4A8 RFLNA WDR45B SERINC5 LGMN GALM ORAI2 DENND2D IL10 CAPG ARHGAP26 NR1D1 TNFRSF21 SLAMF1 PVRIG IL21R BTG2 TAFA5 GDF10 ARPP21 EMP3 HIVEP3 DNTT CDPF1 ICAM2 TCF7 ARRDC2 AEN STK10 CD53 TGFBR2 CELF2 SPEN APOLD1 PARP11 APBB1IP CTCF SH3BGRL3 KCNK5 PDCD6IP HSPA8 BNIP2 DOCK8 ERG STT3B SUCNR1 RASSF2 CXCR4 DUSP16 PITPNM2 LSM4 TOGARAM2 PELO SRGN ADAM8 ZMIZ1 PNLDC1 SLC19A1 SYNE3 LCP2 CD96 BAK1 CTCFL KRAS INPP4B SARDH UTRN ACTN1 LGALS1 SSH2 CROCC CNGB1 CUX1 PIEZO1 LRRC74A HOXB2 RNLS SEMA4D DPEP1 PRSS2 WIPF1 LAT OR4M2 CISH CHSY1 PTTG1IP PGS1 LBR GNAI2 PEX5L FADS2 ANXA11 IFITM3 RAB11FIP1 ANP32A RIPOR2 ICA1 IRF2BPL MACF1 CRTC3 RTL6 TRABD CFAP126 FBRSL1 PKDCC FMNL1 PIK3R5 CBFA2T3 TSN IL16 CD2 RXRA ZNF648 TSHR ZNF438 BTBD19 ASPRV1 CASTOR1 TPO IKZF1 CCDC57 DAD1 MEF2D CMTM7 LDHD SH2D1A C10orf105 MPEG1 CCR8 CD7 KLF6 MXD4 SASH3 ARID1A PRKAB1 TRIM14 ARID5A ETS1 SLC45A4 BIN2 NINJ1 CAMK2G PCSK5 CHST11 NUP50 RNASEH2B IRF1 ECSCR SEC14L1 STAT5A HCST TMSB4X HIRA STAM SCAI FGR SYPL1 IRF2BP2 RGS10 PTMA PGAM1 ARHGAP25 CD180 SOX4 TSPAN7 BCL11B RIN3 RAD51B ARID5B CD34 FAM117A GRAMD4 DHX34 CYTIP DNMT3A TNFAIP8 CAMK4 CCND3 P2RX4 IFI6 GPR3 PFKP THEMIS2 MAL PREX1 ABCA4 ACOT11 SNAI3 SPTBN1 PTGER4 TOP1MT POLR2M UCN3 RHOF UBASH3B INTS1 PPP6R1 RHOH GAB2 COTL1 RPTOR ZNF429 XCR1 VPS37B BCR SOCS1 UBE2J1 RGCC MYO18A USP36 TC2N PTEN NFIC GARIN4 RGL4 TBCC ST3GAL5 ACSF3 EDN2 PDIK1L CCDC69 MRPL16 RASA3 MRPL46 FAM78A NEK10 EVI2B PRKCQ CD300A GPR174 LRRC38 INPP5A LRRFIP1 TAGAP BCL2L14 DUSP2 BORCS5 MORN3 DAGLA STARD13 NUDT4B NUB1 PDE4A MDM4 TNFRSF1A RARA PHF21B MTIF3 CYTH1 GLIPR2 TOP1 ADGRG1 NFATC1 DEF6 TRIB2 CSK SDE2 ETV6 LRRC8A TMEM230 WRNIP1 GNB1L TXN2 KDM6B EHD1 LY6H ARAP1 VANGL2 DIAPH1 PLB1 SEMA4A CD69 JARID2 DEDD2 ECE1 TPBGL PLCH1 CD47 TESPA1 DUSP1 CABCOCO1 C1orf174 TK2 ITGB2 ZFP36L2 MACROH2A1 ATG16L2 IFNAR1 COQ2 NEK7 C1orf162 ZFP36L1 HEXIM1 LAT2 RCSD1 ENOSF1 MAP1LC3B2 PALM2AKAP2 MYO9B ADORA2A RFX1 ARRB2 FOS ARHGEF18 GASK1A PHF12 PRKCZ FKBP5 MAST4 PLXNA4 STK40 SSTR3 MYB CARNS1 ZNF445 DAB1 MNT ELF1 FTH1 ARL4C GRK2 GAPDH PCBP1 NAGK TTC39B CRELD2 ANKDD1A TTLL12 CSF2RB LITAF DRC7 PTK2B ARHGAP9 GPR68 UBALD2 IQSEC1 ZBTB7A BCL9L HDAC7 S100A11 ACKR3 RNF44 SLAMF6 TRAPPC3 IL32 TBC1D2B TSPAN2 DENND4A IFNAR2 CD82 RUNX1 KDM8 PTPRE ZNF217 RCBTB2 MAPK13 TNK2 LAPTM5 RASSF5 ACVR2B MCHR1 ITGA4 PLAAT2 CD248 ESYT2 SCGB3A1 GNAQ PHF19 MBNL1 CCR7 NEIL3 MBP CAPZB FAM9C DNAJB12 ZC3H4 CLEC16A PER1 XPO6 GFI1B CDK6 CD84 SLC6A6 SPSB1 GRAP2 FBXL12 FMNL3 FOXO3 EVL NFATC3 PSMA6 MZB1 ST3GAL1 ADGRE5 RAB3D SULF2 ZDHHC19 MIDN AP3M2

Column: 13046_2022_2428_MOESM5_ESM.xlsx-Super_enhancers_in_T-ALL5-OVERLAP_GENES
Caption: in the 7 T-ALL samples and 8 B-ALL samples are shown in Supplementary Tables **5**  Additional file 5: Supplementary Table 5. Super-enhancers identified in each of the 7 T-ALL samples
Genes (329): FCHSD2 WWOX NMI NDST3 WASF2 EVL NOP53 TP53INP1 ITPR2 BACH2 DYRK1A VMP1 SSH2 SERTAD2 GATAD2A ZC3H4 ARID4B CAMK1D HDAC7 SPRY1 SGIP1 DNTT DAPK1 SH2B3 PREX1 PCMT1 RALGDS PTTG1IP ERAP1 PRKCQ ZNF217 LHFPL2 ELOVL5 SLC44A2 ANKRD28 FHIT LCP1 IGF1R CCL1 NEK10 DOCK8 HIPK2 ZFP36L1 CHN2 UBAC2 NARS2 SMAP2 ARPP21 SCYL3 SSBP2 EEPD1 SOCS1 RHOH ITM2B BAALC CD82 NT5C2 CAPG CAPZB BCL11B BCR OSM NEIL3 PPP6R1 VPS13D ARRDC2 RFX1 ABHD17B CD58 TEC MYB CYTH1 MAML3 TPM4 HSH2D ANGPT1 CMIP SMG6 ANKFN1 PDIK1L C2CD2 NUP98 LAPTM5 ARID5B SOX4 DNMT3A BCL6 B4GALT6 TRABD DUSP2 UBALD2 FZD6 PRKCB CRAMP1 PTP4A2 ESYT2 MACROH2A1 FAM78A TRAPPC10 ZBED4 TXNRD2 TAGLN2 ASAP1 POLE ARHGEF7 FNIP2 PRR5L PFKFB2 BCOR GRB2 FGR RNF220 S100Z RAP1B ITGA4 TXN2 HHIP FOXP1 SELL GALNT2 NUCB2 RIPOR2 ATG16L2 SV2C TOGARAM2 STMN3 CRTC3 LRRC28 SORL1 PAFAH2 YY1 B3GNT2 CALCOCO2 ZBTB8A ZAP70 CBFA2T3 BCL11A ZNF445 TBC1D10A PRKCE LCK PLCB1 CR2 UBASH3B PTK2B ANP32A FBLN7 CCND3 SLC39A10 PIM1 ERG PTGER4 ZNRF1 BCL2 SPMIP7 RAB27A MYO9B ADGRG3 CD47 GNG7 MED12L TESPA1 LPIN2 FNBP1 IFNAR2 SDHA TTC7A CHST11 TM7SF3 ACSF3 ELF1 TNFSF10 REPIN1 FTO PROM1 RNLS ATP6V0A4 SLC38A1 SKI SLC37A1 AFF1 HK2 TMEM131L MAPK14 SPTBN1 AKNA PITPNC1 CMTM7 FOXJ2 CD200 C6orf89 MEF2D CYTH4 CD3D MOB3A PRMT2IP GRK2 GAB3 ANKRD44 FMNL1 TBL1XR1 CELF2 TBCD GNAQ TMSB4X KCTD1 RNF125 DEPDC5 LAMA3 CUX1 NFE2 IL16 PIK3R1 LAT2 ZMIZ1 UTRN HPGDS PECAM1 SLC12A6 TRIP4 ARHGAP25 GRAP2 MAL MAPKAPK2 TCF7L2 BLM LIAT1 FAM117A NEK7 RASSF5 RAB8B ABHD2 RUNX2 MSI2 E2F3 RCSD1 TNRC18 HIVEP3 SRSF3 P2RY8 RUBCNL NCK2 ARHGAP15 GUCY1A1 CD34 IRF2BP2 NSMCE1 MYO18B GIMAP7 TTC39B STK17B XBP1 PEX14 CLEC2B ARHGAP9 CPT1A PSMA6 NINJ2 ARHGDIB ST3GAL5 TRANK1 SERINC5 PLXND1 ADGRG1 SCAI TBC1D2B BCL2L1 IKZF1 LRRFIP1 ST3GAL1 RGS10 CD248 RCBTB2 PBXIP1 AKAP13 WIPF1 ITPKB MYO18A PIEZO1 CDADC1 RAC2 MGLL INPP4B ETV6 TNFAIP8 ZFP36L2 FLI1 CNOT6L FOXK2 BANP MACF1 ADGRE5 CD2 PRKCH RPTOR MAP1LC3B2 PGGHG RIN3 ICAM2 ITPR1 SLC45A4 CD244 IGLL1 STT3B XYLT1 LASP1 MME KDM5B PTMA TNRC6B ATP2C1 TNFRSF21 KDM6B ATP2B4 ABCA4 ZNF521 PARP11 IQSEC1 ARID1A ARRB1 CD99 ITGAE SCUBE1 PAG1 UMODL1 MYH9 CBL DNAJB12 PUDP

Column: 13046_2022_2428_MOESM5_ESM.xlsx-Super_enhancers_in_T-ALL5-CLOSEST_GENE
Caption: in the 7 T-ALL samples and 8 B-ALL samples are shown in Supplementary Tables **5**  Additional file 5: Supplementary Table 5. Super-enhancers identified in each of the 7 T-ALL samples
Genes (451): ARPP21 INPP4B RCBTB2 DPEP1 PHF12 NFATC3 ZC3H4 DNAJB6 GPX1 RBM14 PRMT2IP VPS26C FBLN7 LDLRAD4 SMG6 EVL ENOSF1 WT1 KRAS IL7R ZNF445 BCL2 CPT1A CHST11 RAB27A EEPD1 ERG FCHSD2 SAXO6 RALGDS FAM78A LCP1 SLC8A1 FNIP2 PAFAH2 RNLS SMAP2 ATP2B4 SLC38A1 SELPLG IGLL1 C1orf174 LASP1 PFKP UTRN CD244 ELF1 TNRC6B C6orf62 P2RX1 FMNL1 CHSY1 IQSEC1 HASPIN SOX4 GDF10 ALDH3B2 MKNK2 CLEC2B FXYD2 MYB CHI3L2 ITGB1 CTHRC1 NINJ2 PRKCE IL19 ST3GAL1 MAPK13 STAT5A UBE2J1 BANP LPAR5 STK17B PRDM15 SERINC5 STT3B ITPR2 LAT2 TARP FTH1 SLC39A10 PECAM1 BMI1 PGPEP1L PITPNM2 RAP1B TRAPPC10 MACROH2A1 RAB3D KCTD1 SSH2 IRF2BP2 DOCK8 TEC NEIL3 NMI SOCS1 TXN2 ATP2C1 PIK3R1 RXRA WIPF1 RUNX3 LEPROTL1 SORL1 ITGB2 CUX1 ABHD2 FOXJ2 KDM6B CD82 ACTG1 TNFRSF1A CXCR4 SELL PRDM8 FAM117A STAM BACH2 PROC C4BPB MAPKAPK2 CALCOCO2 BCOR ITM2B ARHGAP32 TPBGL GNA12 ADGRG1 PRR5L CNOT6L CHST13 CD2 CCL1 PTGER4 CRTC3 CXorf65 RAC2 NT5C2 ARHGDIB APOLD1 ANKRD28 ANGPT1 RHOF CBFA2T3 FGR IQGAP2 PMAIP1 SOCS2 GRAP2 RASGEF1B CCND3 MYO18B LGMN ZBTB7A TRABD NFKBIA MACF1 ARHGAP15 AKNA EGFL7 ZNF609 CDADC1 DNAJB12 ADGRE5 KDM5B ZBTB8A DNMT3A MYO9B RAB8B DNTT BCL11B RFX3 CYTH1 IER2 DYRK1A SH3BGRL3 ABCA4 TPM4 AFF1 ST3GAL5 SREBF1 NEK10 CD200 SLC12A6 IFNAR2 IKZF1 PSME3IP1 DYNLT5 PTK2B CROCC ITPKB ETV6 RIPOR2 COL14A1 GAB3 C10orf105 IFITM3 MXRA7 IGSF6 BCR KLLN CCR8 ZDHHC19 ARL4C GUCY1A1 RCSD1 OSM PPCDC SLC44A2 PSMA6 YY1 RGS10 TM7SF3 CYB5D2 ZNF521 PRSS2 HK2 SEMA4D PTMA C20orf203 HSPA8 TOP1 PRKCH VPS37B GALNT6 TNFRSF21 PEX14 NCK2 ANP32A GALNT2 PPP6R1 PRKCQ XYLT1 TRAPPC3 CRYGS TCF7 PVRIG ANKFN1 SCAI ARID1A SUCNR1 RGL4 PTP4A2 TCF7L2 KDM8 TRIM8 CD7 HIVEP3 PIGV FBRSL1 MED12L CMTM7 POLE GPR3 TBCC ELOVL5 CISH MORN3 ETS1 TOGARAM2 CD248 ZBED4 TNFSF10 S100Z GIMAP7 TTLL12 NEK7 MAML3 SERTAD2 TBC1D10A EDEM1 PLGLB1 SRSF3 ANKRD13D ABHD17B ZNF429 ZMIZ1 TESPA1 RUBCNL PALM2AKAP2 MYH9 MEF2D SPEN LAMA3 C2CD2 RUNX2 RASSF5 MATCAP2 LCK DAPK1 TBL1XR1 SPTBN1 ARHGAP25 ATG16L2 PREX1 GSE1 NUCB2 BAHCC1 MME HDAC7 REXO1 SPPL2B ZFP36L1 SASH3 PAG1 RFX1 DUSP2 RIN3 PTTG1IP DRC7 GNAQ TOX B4GALT6 MAF ATP6V0A4 HADH PGBD5 EMP3 TTC39B RMC1 RNF125 LPAR6 PROM1 TLR9 LPP LDHD SCYL3 BCL6 SLC45A4 NLRP6 DNAJC5B PDCD6IP ORAI2 UBAC2 RGPD2 IRF1 ZAP70 MYO18A ZNF750 PIK3C2B ACSF3 PPIF ZNF217 WDR45B UBALD2 GNB1L VANGL1 FKBP5 GATAD2A PIEZO1 RNF220 MTIF3 PBXIP1 SPMIP7 GAB2 CAPZB ARRDC2 FURIN TP53INP1 LIAT1 GIMAP2 PLCB1 ARHGEF7 HPGDS CBL PIM1 SLC19A1 FGFR1OP2 PLXND1 SPRY1 GPR17 HOXA13 PGGHG PGAP2 GPR174 C6orf89 PRKCB MAP1LC3B2 ESYT2 CCR9 TAGLN2 ERAP1 CASP8 ARHGAP9 METTL2B SSBP2 EVI2B MAL CKLF-CMTM1 SLC25A19 B3GNT2 FOSL2 UBASH3B MBNL1 CD47 DAD1 FOXP1 REPIN1 SUN5 BHLHE23 ASMTL TNRC18 ADA PIAS1 CD3D CD99 CELF2 ARID5B RHOH LAPTM5 CNTNAP5 CYFIP2 E2F3 HEXIM1 ZFP36L2 IL16 FAM9C PDIK1L MGLL MCFD2 ACKR3 SLC37A1 CLEC2L CYTH4 SYPL1 HSH2D GRAMD4 TMEM131L ZNF438 CDK6 SERPINB1 CD34 SLA SH2B3 TNFAIP8 TRANK1 XBP1 TMSB4X ICAM2 ITGA4 PARP11 TBC1D2B BCL11A NFE2 HBS1L CAPG VANGL2 LRRFIP1 CR2

Column: 13046_2022_2428_MOESM5_ESM.xlsx-Super_enhancers_in_T-ALL6-OVERLAP_GENES
Caption: in the 7 T-ALL samples and 8 B-ALL samples are shown in Supplementary Tables **5**  Additional file 5: Supplementary Table 5. Super-enhancers identified in each of the 7 T-ALL samples
Genes (121): DNMT3A IQGAP2 MYO7B AKNA RNF44 PRKCH SORL1 VPS13D LCP2 MAPK14 GALNT2 GRK2 MYB CHN2 ETS1 NEIL3 ZNF217 ZMIZ1 HDAC7 NCK2 STK17B FAM117A FAT3 MDM4 PAG1 CD84 ELF1 ADGRE5 TOX MACF1 TRIM14 KDM4C TRABD CDKAL1 GNAQ CRTC3 UBASH3B AHI1 CBFA2T3 ACSF3 CMIP TXNRD2 CD28 ITGA4 NFE2 C2CD2 ARHGAP25 ANP32B ZNF445 RNLS STT3B IRF2BP2 FAM78A FMNL1 MAP1LC3B2 PEX5L FTO ZC3H4 RNF220 STARD3NL TNFAIP3 AFF1 TBC1D2B TPM4 NEK7 ANP32A CNOT6 CYTH4 TSPAN7 CLNK MVB12B CDK6 MEF2D ELOVL5 TNFAIP8 SATB1 RIN3 MED12L BCL2 ARPP21 RCBTB2 DUS2 UMODL1 SPTBN1 ABHD17B WIPF1 FYB1 ICAM2 ARHGAP22 GNA12 DAD1 XYLT1 RCSD1 PCMTD1 RIPOR2 ETV6 HIVEP3 SV2C PTK2B DNAJB12 PIEZO1 SERTAD2 NEK10 SLC17A9 PTP4A2 CCND3 SERINC5 OSBPL3 MGLL ST3GAL1 CELF2 ERG IER2 PTPN14 FOXP1 PRKCQ MSI2 TNRC18 RPTOR WASF2 ZFP36L2

Column: 13046_2022_2428_MOESM5_ESM.xlsx-Super_enhancers_in_T-ALL6-CLOSEST_GENE
Caption: in the 7 T-ALL samples and 8 B-ALL samples are shown in Supplementary Tables **5**  Additional file 5: Supplementary Table 5. Super-enhancers identified in each of the 7 T-ALL samples
Genes (168): CDK6 GPR174 STT3B MAPK13 TCF7 PAG1 PRSS2 TPM4 PTK2B GNA15 BCL2L14 RCBTB2 SATB1 NFE2 SERINC5 PRDM15 MGLL FAM78A FAM117A CYRIA ELF1 SPTBN1 FAM9C TNRC18 KRT2 EDEM1 MCHR1 IRF2BP2 ANP32A ZMIZ1 ZNF217 DNAJB6 APOLD1 GNB1L MDM4 BTG2 TSPAN7 GPR3 TMEM260 CD84 PRKCQ RNLS MICAL2 SLC17A9 TBCC HDAC7 SORL1 ETS1 TNFRSF1A AKNA LCP2 DUSP16 CLNK ZC3H4 ARHGAP22 NCK2 RHOF BCL2 MAP1LC3B2 GALNT2 TBC1D2B PFKP C10orf105 IER2 CBFA2T3 LGMN RNF44 SUCNR1 NFATC3 EVI2B ECSCR ABHD17B MED12L TRABD ARL4C ARHGAP25 TARP NSMAF XBP1 DNAJC5B SH3BGRL3 SASH3 XYLT1 GPR17 ADGRE5 CHI3L2 FKBP5 FMNL1 LPAR6 ST3GAL1 RCSD1 PIEZO1 SERTAD2 CCR9 WIPF1 FYB1 MYB IRF2BPL MACF1 MTNR1B PPCDC PEX5L ZNF445 GRAMD4 CCND3 NEK10 CYTH4 INTS1 SEMA4D STK17B SCGB3A1 MBNL1 DNMT3A NEK7 MEF2D LDHD ZNF429 ANP32B PALM2AKAP2 COMMD3 ETV6 CELF2 ZFP36L2 C2CD2 HIVEP3 UBASH3B ENOSF1 IDH3A UBASH3A ARPP21 PTP4A2 TNFAIP8 ITGA4 PGBD5 ACSF3 MTIF3 CDKAL1 PCMTD1 OSBPL3 CROCC PHF19 ERG RIPOR2 TRIM14 IRF1 CD28 RNF220 CRTC3 DNAJB12 ORAI2 GNAQ SAXO6 ICAM2 NEIL3 GNA12 IQGAP2 BNIP2 PTPN14 PDCD6IP DAD1 KDM4C PITPNM2 GRK2 CUX1 AFF1 CYB5D2 MYO18B ACKR3

Column: 13046_2022_2428_MOESM5_ESM.xlsx-Super_enhancers_in_T-ALL7-CLOSEST_GENE
Caption: in the 7 T-ALL samples and 8 B-ALL samples are shown in Supplementary Tables **5**  Additional file 5: Supplementary Table 5. Super-enhancers identified in each of the 7 T-ALL samples
Genes (7): FADS2 ZNF429 TNFAIP8 CROCC GARIN4 KRAS SPTBN1

Column: 13046_2022_2428_MOESM11_ESM.xlsx-NB4_peaks_AllEnhancers_GENE_TO-super_enhancer_associated_genes_in_NB4_cells
Caption: to identify genes that also harbor super-enhancers in NB4 cells (Fig. 4C, Supplementary Table **11**)  Additional file 11: Supplementary Table 11. Super-enhancer-associated genes in NB4 cells and in NB4 cells treated with GNE-987
Genes (797): RREB1 UBALD1 CNN2 AFMID FADS3 HNRNPF PYGO2 MXRA8 XXYLT1 ALYREF CISD3 TK1 WDR81 CASKIN1 HOXB1 FOSL2 POLR1G KLF1 MED16 WSB1 PRX HOXB6 SPTBN4 SSH3 CEBPB H4C9 ERBB2 GATA2 RENBP MBD6 BBC3 ASIC4 CUTA SECTM1 HOXB3 HEXIM2 TRIM47 DRC4 CKS1B PYGB IFITM3 VPS28 KIAA0232 TMEM145 SYNGAP1 MEGF8 UQCRHL ZGLP1 PPP1CA TMEM258 STAP2 NEK8 PRKAR1B CLPSL1 PFN1 SPON2 HMMR HOMEZ SPATA32 BCL9L AP2S1 GPR19 THAP3 CXCR5 DNAAF3 HSPA1L AZU1 AP3D1 MNT RHOF SPN ZNF526 REXO1 ANKRD39 ZNF217 IZUMO4 TAF8 LRRC14 SLC51A PNMT SPAG7 DHX9 DLGAP1 GFUS BCL2L2-PABPN1 CDC42EP1 PAF1 STK11 IGF2BP3 ANAPC11 SATB2 RCSD1 GPR20 NEUROD2 PKD1 PIP5K1C HSPA1B EEF1D SERINC5 CLPSL2 TAS1R1 NES IFITM1 ARHGAP9 OSCP1 DBP PHF1 C12orf56 USHBP1 ECPAS AARS1 TMEM191B RAVER1 ODAD1 STK40 SLC25A11 ASIC3 SERTAD3 USP48 SLC26A1 STARD3 SYCE2 ZFPM1 NUP153 DUSP1 GRIN3B FAM174C MAT2B CTBP1 PTPN7 XPOT SOCS2 MGRN1 TRAF7 CBARP FMNL1 ICAM4 ZEB2 MATN1 CBX2 HOXC6 FAM178B GCDH DCST1 NFIX ERCC1 ZNF483 SLC22A17 CATIP KIF5A KISS1R PGPEP1 SLC7A5 ASCC1 DYRK1A PLEKHG2 FEN1 ANAPC16 MAD2L1BP TRAPPC1 CXXC5 EEFSEC TRMT112 TRIM46 STIP1 BEST2 RAB3IL1 KMT2D UTP11 TNNT1 PUSL1 LMBR1L HDAC4 BLVRB NCOR1 H2AC18 UQCC4 APOM GNAS FAAP100 SPEG SOX12 C6orf62 CFAP126 C17orf107 TMEM106A CAB39 KANSL1 ARHGDIA TFAP2A ZP3 MRPL38 TCF15 CDC42EP4 RUMY2 CD7 SH2B3 RPS15 C3orf18 DNAJB8 IFITM5 ARHGAP22 SLC38A10 SERTAD1 TMUB1 CCND3 CDKN2C CDT1 CENPA ZBTB7A MTHFR CYB5D1 POLH HOXC8 JSRP1 PPM1N LSM2 ARHGAP4 BTBD2 SCYL1 GET3 TMC8 DVL1 GTPBP2 JUNB PKP3 HOXC9 RBCK1 FDX2 CBX8 SYP GPANK1 HOXC11 PGAP3 ZFP36L2 CSNK2B RBM38 CIMAP1D FXYD4 MICALL2 DLK1 HEMGN H2BC11 ENTPD6 H2AC19 SRXN1 SETD1B TMEM175 ACAP3 SUSD1 FBXL20 RUVBL2 MAGIX DEF8 S100P ANP32B YWHAG GLI4 ST3GAL2 RFX2 LGALS2 VIL1 PRICKLE3 PDE4C JADE2 CHRNE TMEM143 ARID1B BCL2L2 PROCA1 FBXO31 TMSB4X MEIS2 ZFTRAF1 GPR146 SYNGR4 HOXB8 H2BC18 NPL NDUFS7 NEU4 CDC34 CBFA2T3 TAS1R3 LGR6 LRRC41 FKBP2 CSNK1D PPP1R13L BIRC5 MISP KLF3 GAMT DCST2 C6orf47 EFS FARSA STAT5B ACE SSC4D NAA38 VEGFB CIC MAD1L1 PBXIP1 KLHL17 DGKQ PPP1R16A BHLHE40 PPP1R14B KRTCAP2 TMEM198 HNRNPLL UQCRH ACBD4 H3C15 RSPH9 ACTB STAT5A ZNF114 PAFAH1B3 GALM OBSL1 FGFRL1 RHEBL1 BAD CHAF1A HEMK1 ENO3 DDX19B CPSF4L PTMA NPTX1 ZNF487 ANKRD23 ADAM15 BPHL RPS16 ZNF696 NBPF8 CCDC9 BTNL9 GGNBP2 OCEL1 ISG15 EXOSC6 PTPRH PPP1R12C DGUOK TFRC HIPK4 MAP1LC3B HOXB4 SELPLG SAE1 KLF9 HOXB9 TPGS1 ARL8A SCRT2 NME3 TLE5 TET3 TOP1MT ISYNA1 TMEM119 BAZ1A CLCN7 SP3 CISH OSBP MUC1 CBX4 PHETA1 SKIDA1 FKBP5 TRIB3 VARS1 SLC35F6 HDAC7 MED29 HAPLN2 RPS6KB2 SH3GL1 RTN2 UNC13D KSR1 C1orf167 CIRBP SUPT4H1 FCGR2A KIFC2 APC2 R3HDM4 PRTN3 KLF16 NTN5 EPPK1 TRIR GPER1 PSMC3 SF3A3 HOXC5 POLD4 PABPN1 ZMYND8 ARHGAP45 STK35 ICAM3 BCAN H2AC12 HOXB2 KCNAB3 BCOR ZFP36 GAK GDF15 IL9R PPP1R1B DUS1L KMT2E H4C15 CDKN1B PTP4A2 WDR45 MAFG TJP3 ATP2A3 RAB34 GIP NPPA RIPK1 FCSK NOL9 ZNF469 ARID1A MAP2K2 ZBTB7B FRMD8 ZFP36L1 CPTP P2RX1 TMEM235 H2AC20 XPO5 LRRC24 FBXL18 DNAJB12 DEDD2 ZBTB2 CAMTA2 ANKLE1 CHD3 OR4D11 TRMT1 SRGAP2C SYT5 CYP2W1 BSG TLE2 MRNIP TMEM88 ATG9B KIF1C CYB561 PYCR3 PLCD3 TNNI3 ZNF595 CHST12 SLC33A2 LDLR HSPG2 NACC1 HMX3 SMIM29 LAPTM5 TRAF4 HMGA1 RNASEH2A UPK2 CD93 MPND FADS2 KAZALD1 ENO1 LSM10 LRRC25 DNAJC4 PIEZO1 H2BC21 GP1BA VEGFA EVA1B SLC39A13 SF3A2 SPG7 PTP4A3 IL40 ZFP41 SYNGR2 E2F3 SLC16A3 IER2 SIRT7 SPACA4 BRD2 JUND GYS1 FOXH1 CAPRIN1 EFNA2 IDUA IQCN DBNDD1 TRIM65 ACTG1 FERMT3 RAPGEF3 RPL23A TMEM259 LYL1 CHPF CARD10 HOOK2 TBC1D10C PTBP1 BEST4 SLC11A1 MYBPC3 TLR8 MTX1 MRPL20 ESRRA CPAMD8 RAE1 DDIT4 CLCN6 SIN3B IFITM2 CTDSP2 WDR18 GBA1 MAST1 LDLRAD2 FHL3 MGAT4B BAG6 NPB AGAP3 RECQL4 HOXC4 USE1 EFNA4 MLST8 BOLA1 CTDSP1 THBS3 H3C14 CNTROB PHF13 RAD9A GAL3ST2 HOXB5 UNKL GSK3A RIMBP3 NSUN4 EMP3 MKNK2 CHCHD6 TMC6 USP22 MACROD1 PLP2 LTC4S TNK2 MYO19 CARNS1 RTP2 KCNK4 NPLOC4 SLC48A1 H2BC12 TRIM8 HMX2 DYNLT4 GSE1 NAA10 NRSN2 AVIL IGF2BP1 MIDN SPRED2 MPO FSCN2 DNASE2 ANP32A C2orf42 SCAMP4 F2RL3 H2AC21 PCGF2 ZBTB48 FASN H2AC11 DHH TMEM86B ATP5F1D LENEP INHA MRPL4 BCL6 OAZ1 ZIC2 MADCAM1 PYCR1 RTBDN GPT CREB3L1 SLC4A2 BTBD19 SLC25A45 ERF TLCD2 OR4D9 ICAM5 BLOC1S4 TIGD5 PMS2 MLLT10 HEXIM1 MRPS34 GPR37L1 STX10 HES1 BICRAL AURKAIP1 TCAP NUDT22 SQSTM1 RAB26 CCNL2 MOB3A ARID3A ZNF623 SPEN ZIC5 FSCN1 PLCB3 PIGW CDK5 MAPKAPK3 ELANE EME2 PSMB3 CCNG1 EAPP NR2F6 NOS3 MLLT6 H3C13 PGGHG NR4A2 NLRP6 NOC2L ADAT3 PIM1 SACK1E KLHL21 LINGO3 ZNF12 GPKOW SSBP4 TLCD1 IGFALS PCBP1 DDIT3 INAFM1 PRPH2 INTS1 SUPT5H EIF3B CCDC200 CCDC154 TMEM120B CATSPERZ DOT1L VASP DCTN2 ZC3H4 ICAM1 MYADML2 MAEA APOLD1 FGD2 GMPPA CACTIN AMH PPP1R3E INTS11 TRPT1 SFXN3 PRDX5 IRAK1 FASTK TSPOAP1 BAHCC1 NUBP2 RFNG SPHK2 FOXR1 ZDHHC19 ATP8B3 GRK2 NRROS PCYT2 EPOP RPL18 PPP6R1 CRABP2 CLCF1 APRT HCFC1 LARP1 TNRC18 FTL PLPPR3 BABAM1 B4GALNT4 WBP2 SEMA4C PEDS1-UBE2V1 GZMM STAT3 CCDC57 PEAK3 FADS1 FOSB TBCC TONSL HOXC10 FLAD1 LSM4 SHC1 PLEKHJ1 GPR137 PTCH2 PRAME ASH2L BAX KDM2A TMEM187 GGA1 SPSB3 NUDCD2 PLEC HOXB7 FAF1 RNF167 PDZD7 SPI1 NOTUM HSPA1A AGRN KCNH2 SLC38A1 ANKRD11 RPS8 HES4 ARMC12 MRFAP1L1 INCA1 KDM6B CROCC PRDX2 BUB3 POU3F1 PERM1 PRR19 DHDH PIGL ABCA7 TTC7B CA11 ANHX PRKAG1 CHLSN ENDOV GPS1 ANKRD13D PLK3 ABHD17A DAZAP1 TBK1 STAR PLEKHN1

Column: 13046_2022_2428_MOESM11_ESM.xlsx-NB4_peaks_AllEnhancers_GENE_TO-super_enchancer_associated_genes_in_NB4_cells_treated_with_GNE987
Genes (7): H4C15 FCGR1A H2AC19 H3C13 HAO2 H3C15 H2BC18

Column: 13046_2022_2428_MOESM6_ESM.xlsx-Super_enhancers_in_B-ALL1-OVERLAP_GENES
Caption: 7 T-ALL samples and 8 B-ALL samples are shown in Supplementary Tables 5 and **6**  Additional file 6: Supplementary Table 6. Super-enhancers identified in each of the 8 B-ALL samples
Genes (241): ANP32A PLEK XPO6 RAB27A TRIM8 RPS6KA1 PTMA EHD1 PRKCQ RAPGEF1 RNASET2 TTC7A FBXL5 PRKCH PPP2R5C INPP5D DYRK1A SDE2 SARAF CD58 HK2 STT3B HDAC7 PRDM2 CDC42SE2 ZMYND8 BANP BCL3 DEF6 BCL11A ZBTB7A LAPTM5 TRANK1 AKNA S100A11 NLRC5 SATB1 RAD51B GATAD2A ANKRD44 CD74 MDM4 TNFRSF1A PPP1R16B TPM4 PRR5L SASH3 FYB1 SEMA4D HIVEP3 DAD1 STK17B BCL2L1 HDAC4 FMNL1 AFF1 DUSP1 IER2 ICAM2 P2RX1 FLI1 ZC3H4 TRABD MBD6 PPP3CC ACTN4 TK2 PPP1R37 FAM78A PLCG2 ZNF267 TBC1D2B KDM6B SUSD6 CAP1 IQSEC1 ARHGDIB CCDC69 GBP4 FCHSD2 HNRNPUL1 LASP1 TMEM131L MTIF3 ITM2B ST3GAL1 MAP2K3 CNOT6L MIDEAS ETS1 CXXC5 STIM1 FAM117A GRB2 AKIRIN2 ZMIZ1 ERG GLIPR2 LCP1 AMZ2 FNDC3B SPATA13 SH3BP2 RAB1A INPP4A RELT BAX SPTBN1 PTK2B LCP2 RHOH SMAP2 N4BP2L1 RIPOR2 PTPRE LRCH1 ETV6 PBX3 WDFY4 IFI16 MNT CXCR4 RHOG LRRFIP1 PICALM RCSD1 BCL6 TSPAN14 RASSF2 IKZF1 PREX1 CCDC88C CLTC JMJD1C UBAC2 HNRNPF NR1D1 MBP MAML2 MOB3A PIK3AP1 ARHGAP25 CYRIB MEF2D CPNE2 NAGK CYFIP2 ZCCHC7 TMSB4X SNRK ZHX2 FOXP1 SAMSN1 MAPRE2 UTRN PSMA6 PDE4B SORL1 UXS1 B4GALT1 FAM107B ATG16L2 HIP1 TBC1D10A ACTN1 RASSF3 ELF1 BAK1 MACF1 CYTIP CAPZB STK10 TNFAIP8 CCDC12 SKI STK4 ERGIC1 RASSF5 HEXIM1 AKAP13 MYO18A CYTH1 RARA CMTM7 EIF1 DNMT3A SH2B3 BAZ2A SLC2A1 PTP4A2 GNAI2 HIVEP2 TRIM14 PIK3R5 ADGRE5 LITAF OGDH ZEB2 VPS37B WIPF1 FOXO3 CHST11 CCND3 LHFPL2 ATP6V0C TRA2B SLC44A2 CELF2 GRK2 PAG1 TGFBR2 PCBP1 RHBDF2 FNBP1 DNAJB12 ADD3 CDK6 APBB1IP ZNF217 RREB1 LPIN2 MED29 RIN3 CRLF3 VANGL2 CRELD2 MYH9 RAI1 PTPRJ REL ARAP1 PIK3R1 ARHGEF2 IRF2BP2 GAB1 ARID1A GPR132 RAC2 ZC3HAV1 TGFBR1 LIMK2

Column: 13046_2022_2428_MOESM6_ESM.xlsx-Super_enhancers_in_B-ALL1-CLOSEST_GENE
Caption: 7 T-ALL samples and 8 B-ALL samples are shown in Supplementary Tables 5 and **6**  Additional file 6: Supplementary Table 6. Super-enhancers identified in each of the 8 B-ALL samples
Genes (296): SLA FAM133B AMZ2 IRF2BP2 TMEM131L CMTM7 AKAP13 ANKRD13D RESF1 PTPRE SEMA4D MAPRE2 CASTOR1 CRELD2 ARAP1 TRA2B MACF1 TK2 FAM117A BAZ2A ITPRIP PRRC2B PTK2B UTRN PKDCC LRRFIP1 TRAPPC3 KDM6B INPP5D THEMIS2 BAX CDC42SE2 STK10 TBC1D2B PPP3CC SH3BGRL3 BCL6 CELF2 NUP50 LCP1 SLC44A2 LAPTM5 CLTC PPP1R37 STT3B SMAP2 AGRP KLHDC7B ANKDD1A AKIRIN2 MBD6 FMNL1 PRKCH P2RX1 RAB27A CCND3 CHST11 GRHPR SACK1D STK4 EVI2B HABP2 WIPF1 NLRC5 CRLF3 GLIPR2 SPEN DEF6 LCP2 CCDC69 EIF1 B2M CNOT6L SHISA5 UXS1 RPS6KA1 RNASET2 CD74 DYRK1A FNBP1 IL16 TRANK1 IRF2 RHOH CROCC ARID1A IFITM3 DNAJB12 EDEM1 PRDM2 SRSF5 MYO18A IPCEF1 CCDC97 ATP6V0C RASSF2 TMSB4X HIF1A ZNF267 MBNL1 ERGIC1 UBAC2 APOLD1 PIK3AP1 NINJ1 ZDHHC19 EAPP ETS1 NAGK TGFBR2 IKZF1 GPR132 BTBD19 SAMSN1 ORAI2 MBP SRGN FYB1 ZNF687 MTIF3 CXXC5 AFF1 FAM9C FTH1 SDE2 SNRK OGDH PREX1 PAG1 DUSP1 ARHGDIB HNRNPF TRIM8 PIK3R1 FNDC3B AKNA ARRDC2 ARHGEF2 ZNF217 TMBIM1 SARAF BCL9L PLEK CXCR4 GBP4 MZB1 RIPOR2 SPTBN1 UNK ZBTB7A PTMA TGFBR1 TM9SF2 LRCH1 ACTN1 CCDC12 LPAR5 ZC3HAV1 TNFRSF1A PBX3 PSME3IP1 LIMK2 HDAC7 EMP3 RREB1 LITAF TOP2B MYH9 ZMYND8 LASP1 SLC25A19 AP3M2 SLC26A8 FOXO3 TRIM14 DARS1 MIDN CEP295NL RAC2 PTP4A2 CAP1 SKI FBXL5 MEF2D STK17B PPP2R5C DAD1 PICALM APBB1IP RAD51B XPO6 PVRIG ATG16L2 PSMA6 DTNBP1 RHOG ADGRE5 BCL3 ZFP36L2 PALM2AKAP2 CCDC88C GNAI2 VANGL2 INPP4A MKNK2 TNFRSF14 MNT TPM4 RASSF5 SASH3 ZFP36 INHBC ARHGEF1 MAPK13 LGMN IFI16 USP3 ZHX2 RELT RHBDF2 ARHGAP25 WDFY4 SPATA13 IRF1 PIK3R5 RAPGEF1 C10orf105 MAP2K3 RARA SIPA1L2 PCBP1 TNFAIP8 TSPAN14 CYTIP SUSD6 ANP32A XCR1 TBCC RAB1A BAK1 HIVEP3 BANP ACTN4 SH3BP2 JMJD1C HK2 FAM107B BCL11A CYTH1 ZBTB25 ERG VPS37B ZMIZ1 PDE4B RCSD1 FAM78A TRABD CD7 ELF1 GSE1 GATAD2A HIVEP2 DNMT3A N4BP2L1 HEXIM1 MDM4 NR4A2 IQSEC1 PRKCQ TCIRG1 PLCG2 MCFD2 C6orf62 MORN3 SATB1 CDC42BPG S100A11 FCHSD2 ITM2B ST3GAL1 ETV6 IER2 ICAM2 PHF12 REL CAPZB PRR5L ITGA5 METTL2B CD34 SORL1 SH2B3 ZC3H4 PTPRJ CYFIP2 NR1D1

Column: 13046_2022_2428_MOESM6_ESM.xlsx-Super_enhancers_in_B-ALL2-OVERLAP_GENES
Caption: 7 T-ALL samples and 8 B-ALL samples are shown in Supplementary Tables 5 and **6**  Additional file 6: Supplementary Table 6. Super-enhancers identified in each of the 8 B-ALL samples
Genes (297): AFF1 ERGIC1 MACROD2 PLEKHO2 ABHD17B APOBEC3G CMTM7 ASAP1 KLHL33 WIPF1 RASA3 UXS1 CCDC69 GGA1 LDLRAD4 PTPRN2 AGO2 RAPGEF1 PPP2R5C ADGRD1 CTIF PIK3R1 ST3GAL1 HMHB1 CERK DUSP1 GRIK4 RCSD1 IKZF1 FAM117A ACOX3 JARID2 HNRNPF GALNT2 SARAF ARPP21 ZFP36L1 PRKCE CYTH1 SH3TC1 NR3C1 MAP2K3 ATP10A IRF2BP2 XBP1 ZNF787 TBC1D14 IGLL1 MYH9 KDM6B HSPA8 ADGRE5 CHST15 RIN3 SH3BP2 UBE2J1 RHOH ZAP70 SOX4 ZCCHC7 PPP1R37 NCOR2 TBC1D2B ZNRF1 CIMAP1B GRB2 TNFRSF13B ARHGEF2 LPIN2 MLXIP BCL6 TTYH3 BCR SPTBN1 SDK2 PKIG RBM38 XYLT1 ZC3HAV1 PXDN FADS2 DNAJB12 POLR1A DUSP22 P2RX1 MBP PALD1 FBLN7 NCK2 GAS7 FOXP1 RIPOR2 ATG16L2 UBALD2 KDM4C PTPRE CD247 CTNNBIP1 FMNL1 MND1 SUSD6 ZC3H4 RTN4R TPM4 CCDC12 DNTT PARP1 ERG MGAT5 ZBTB7B RAC2 TCERG1L ACTN4 NT5C2 BCL3 CRELD2 SERINC5 UBASH3B ZHX2 SLC15A4 TCL1A FCHSD2 MTCL2 PLCG2 MTIF3 LRRC8A SNX29 LAPTM5 STK10 TTC7A NRXN2 ST3GAL2 VPS18 MAP3K1 FOXN3 PTK2B TMEM63A PNP ELF1 BLK BIN1 MIDN TAFA5 TBC1D10A TRABD RNF44 B4GALT1 TMEM131L BCAS4 MYT1L CPT1A CAPSL CEMIP TRAF3IP2 INPP5D GRK2 TGIF1 ELFN2 STK38 WNT16 SLC2A1 RUNX1 SLC45A4 STK40 MPRIP SMAD3 MYL4 VDAC1 STK39 ARID5A PLEKHA2 TBCD HIVEP2 QSOX2 TTC7B MACF1 SYNPO SORL1 CAPZB RNF144A AKNA BCL2L1 ARID1A CPED1 RNFT2 PDGFRB CPNE2 ADA CXXC5 NAALADL2 MAD1L1 PITPNM2 APOL3 PHACTR1 CELF2 CHD9 ACSF3 KLHDC4 JADE2 ANP32A TERF2 CCNJL RAP1B CD74 CIITA ARHGAP25 CRAMP1 DAD1 CFLAR LRIG1 RHBDF2 ST3GAL3 RALGDS PHACTR3 ZMYND8 GRID2IP RAI1 GNB1 RASSF5 C10orf143 DNMT3A PLXND1 TRANK1 SH3PXD2A HIVEP3 PRDM2 VPREB1 PSMA6 GNG7 ABCA4 CMTM8 HS6ST1 NBDY LARP1 AEBP1 PXK FARS2 ATP6V0C DDX54 TGFBR2 COBL BANP RRBP1 SYNE3 CUX1 PAX5 LRRFIP1 CCND3 INPP4A FOXO6 CBFA2T3 LCP2 CMIP TCF3 PPP3CC IQSEC1 EBF1 FAM53B IRF2 ARHGDIB TRAPPC9 MKNK2 TNS3 ZNF217 NSMCE1 SMARCA4 PREX1 PRKCH MYO9B ZBTB7A BCL11A IKZF3 ZMIZ1 ARAP1 RASSF2 GATAD2A GPR132 GNAI2 RAD51B SRSF3 BAZ2A CYFIP2 WASF2 ARID5B CD9 HSH2D LOC728743 HDAC7 PTP4A2 CD82 BCOR APBB1IP CCDC88C CDK6 AUTS2 CHST11 MEF2D
